Gene lists read by software from the paper's tables and supplementary files (Rummagene). Names were converted to human gene symbols, whatever the organism studied; row order is not kept.

Genes (62): AIM2, ANKRD22, ASPHD2, ATF3, BATF2, C1QB, CALHM6, CD274, CEACAM1, CXCL10, EPSTI1, ETV7, FBXO6, FCGR1A, FLVCR2, GADD45B, GADD45G, GBP1, GBP4, GBP5, GBP6, GCH1, IFI35, IFI44, IFI44L, IFIT1, IFIT3, IFITM3, INKA1, ISG15, LAP3, LHFPL2, LY6E, MYOF, OAS3, OASL, P2RY14, PARP14, PARP9, PSTPIP2, RSAD2, RTP4, SAMD9L, SCO2, SEPTIN4, SERPING1, SIGLEC16, SMARCD3, SOCS1, SORT1, STAT1, TAP1, TIMM10, TNFAIP6, TNFSF10, TRIM22, TRIM6, UBE2L6, VAMP5, WARS1, XAF1, ZDHHC19
Column: Table_1.xlsx-Sheet_1-Symbol
Caption: the candidate genes for biomarkers, we conducted a comparative analysis and found 63 genes (**Supplementary Table 1**)  The 63 genes were found in the DEGs, WGCNA black module, and STEM profiles  Click here for additional data file

Paper: PMC8236956
